Paper: PMC13154269
Gene lists read by software from the paper's tables and supplementary files (Rummagene). Names were converted to human gene symbols, whatever the organism studied; row order is not kept.

Column: v1.xml-Table_1-Gene
Genes (18): BDNF, BRCA1, COMT, CRH, CRHR1, CYP1A1, EDN1, EGR1, FKBP5, IL6, LEP, NOS3, NR3C1, OXTR, RB1, SLC6A4, TNF, TP53
